Paper: PMC4302618
Gene lists read by software from the paper's tables and supplementary files (Rummagene). Names were converted to human gene symbols, whatever the organism studied; row order is not kept.

Column: ccr30002-0165.nxml--Gene; ccr30002-0165.nxml--Gene_of_target
Caption: Median values (interquartile range) of TS, DPD, OPRT, and TP are shown in Table **3**  Values of each target gene in residual cancer and stromal cellsTSDPDOPRTTPERCC1VEGFHIF1AEGFRCOX2
Genes (7): DPYD EGFR ERCC1 HIF1A MT-CO2 UMPS VEGFA
